Source: Rummagene, which extracts columns of genes from supplementary tables. Genes are given as human symbols even where the study used another organism, and not in the table's order.

Genes (9): VCL, SLMAP, TPM1, MBNL1, PPP1R12A, MYLK, LRRC17, SMAD9, ACTN1
Column: 18_2022_4497_MOESM7_ESM.xlsx-GTEx_key_gene_correlation_with-Gene
Caption: Supplementary file7 (XLSX 36 KB)

Genes (393): PIPOX, PCDHGA7, SNX1, SEM1, SLC45A3, LRFN3, C19orf53, AGBL3, PTHLH, RNF170, CDH3, ZNF551, LAT, BBS7, PSMB9, PPP1R12B, H4C8, FAM120C, VSNL1, SYT15, MLH1, MCTP2, ZNF239, RGMA, PYROXD2, REEP1, CYB5A, PCDHGA10, TMED10, WFDC1, MID1, SYT14, CPZ, TMEM132B, LTB4R, RASA1, DCAF7, FAXDC2, CFAP54, TTC32, JOSD2, ZNF133, MID1IP1, MYH11, CTU2, UCK2, SYNPO2, JCAD, ADI1, ARSG, ZNF514, SLC66A1, CTSS, PLEK2, NEIL2, FAT4, CYP4V2, MTRES1, MMP23B, LRRN3, ZSWIM9, NSG1, PIK3R3, LIN52, TRIM55, LPCAT1, IFIH1, ANKRD18B, KLHL23, THAP2, SMOC1, TIPIN, OLR1, SARM1, MISFA, NDRG4, KCTD1, METTL25, SPATA33, ESRRG, AOX1, ST6GALNAC6, PLPBP, RPL23A, DOCK10, ELMOD2, MRM3, SLC39A10, TDRD3, CACFD1, ZFP90, SPARCL1, BAHCC1, TSGA10, CENPK, ARHGAP6, WHRN, DNAJC6, MRPL33, H2BC15, TCF7L1, IRAK4, LTB4R2, ATXN7L3, TNFSF4, PRUNE2, ETV4, TMEM232, H2BC6, ADRA1A, CDH6, TMEM116, WASF3, BDKRB2, IL18BP, BRCC3, PTPRO, FLNA, MOV10L1, PIGF, ZNF329, CHN2, ZW10, TMEM156, RSRC1, UQCC6, EEF1AKMT3, PGM5, ZNF345, MYH3, MYOCD, DIDO1, LSM5, PEX11A, SNRNP27, FAM13A, ABHD11, C3, PCF11, TMEM106C, NNT, CXCL3, PHF23, GINS4, ZNF398, MDN1, PET100, SLC12A8, WARS2, ADH1B, ADORA2A, RPAP3, ZNF223, ERV3-1, GPANK1, KYNU, S100A4, GPN2, NAPEPLD, RPF2, STARD5, MCM9, SCN7A, TLR2, KRT17, YEATS4, RASL10B, DYSF, MCAM, NICN1, TMTC1, SCRN3, EFHD1, MROH6, ZNF606, EEF2KMT, DMD, PARVB, FBXO4, ZNF212, TRIM52, TUBB4A, LSP1, TOR3A, LRP6, HNRNPA3, TEX30, HLA-DMA, SPRED3, TMEM140, ESCO2, CLDN4, FERRY3, ANKMY1, PPP1R3E, TDO2, RCC1, DNAAF4, CNTN1, PDE3B, SLC4A3, RTL5, CD109, CFAP68, SLC25A45, LIMCH1, PAF1, WDR74, FMN2, TMEM9B, HTN1, FSIP1, CLSTN1, KIAA0513, LYSMD4, ZNF599, MAP3K7CL, GLDC, TARDBP, LIN7B, ZNF207, LYSET, BECN1, CATSPERT, LRRC17, IL7R, FMO3, C1orf216, ZDHHC20, FAAP100, SAMD11, SAA2, ZNF738, EBPL, NUBPL, RDH5, FHL1, TEX9, MIF4GD, RFTN2, CD36, FBXL15, ANGPT2, DPY19L2, ADSS1, HDX, PTPRS, UNKL, DENND2A, PALM, RNASEH2C, ZNF248, ANKRD54, SPACA6, RUNX1, PSD4, TNNC1, PITPNM2, C14orf93, SPOUT1, FASN, BRMS1L, ADAMTSL1, BEND6, OLAH, UQCC5, RXYLT1, RCOR3, MYEOV, SLC1A3, SRBD1, TRAPPC2, TC2N, CCDC146, CCDC150, CRADD, ZNF816, JRK, GLRX, SMIM8, MEN1, CAMK4, NLK, TRIM45, PML, HACD2, DDAH1, RPAP2, TMEM69, PCDH1, CCDC7, ZNF740, TTC9C, GHR, TMEM201, LPXN, SLC27A5, SLC26A11, NETO2, WRAP53, GUCY1A2, MYEF2, MOSPD3, ZMYM5, ZFP69B, ATP6V0E2, ADAMTS4, MAN1C1, PUF60, ZNF790, DCP1B, CCDC18, AKAP12, SLC25A10, ZFAND4, DIABLO, HOPX, TFEB, MAT2B, ASB6, PIGW, RASA2, STAT4, DFFA, STOML1, RAB40B, NFYC, PPID, DEDD2, ZNF251, SNRPB, PCDHGA2, TNXB, IL13RA2, H3C6, DTNB, ZBTB46, ETFDH, TPK1, INPP5B, JPH2, RAB4B, MTFR1, NEMP2, CNIH3, PCDHGB4, H2BC5, RBKS, TMSB15B, DDX10, ARHGEF3, TPD52, RXFP1, FNBP1L, VWA5A, ZNF668, ANO3, H2BC4, HERC3, A1BG, CCL20, TCFL5, VMP1, FILIP1L, CSTF3, SRD5A1, ZBTB14, EED, AIMP1, EFCAB7, DENND6B, SLC44A2, TMC1, STK32C, PCDHGA11, FOXO3, OCIAD2, MEF2C, NRF1, VAMP8, SLC10A3, KIAA1217, PKP2, RFX8, IL24, ZNF174, C3orf52, MYLK, CYB5D2, TNNT2, PYGM, RASGRP3, MTERF4
Column: 18_2022_4497_MOESM3_ESM.xlsx-isoformSwitchAnalysis_sign0_05-symbol
Caption: Supplementary file3 (XLSX 2324 KB)

Genes (114): SDCCAG8, MLX, GK, MCAM, NTAN1, ROBO3, EPB41L1, RBPJ, RHOC, DCTN2, PIGN, RFX3, FAHD2A, GSTP1, ACOX1, CREBBP, ADNP, CCN4, MKNK1, MYEF2, SLC4A7, SH2D4A, MIMS1, TBL1XR1, SEPTIN7, RPS24, PAM, MXRA7, TENM2, MAST2, NCOR2, NAV2, METTL22, SLC38A6, NLRP1, RO60, POGZ, ZNF655, FOXN3, MTCH2, CSNK1D, STK16, LRRC17, ITGA6, XPNPEP3, FAT1, SH3D19, ZNF227, TIMM9, MLLT1, SMAD9, ETV1, CLSTN1, ANAPC16, SEC31A, PLPP1, HYCC1, RELB, HSF1, FBLN2, MOSPD1, RAB29, COPZ2, ZNF75A, NPRL3, EIF4H, KCNG1, BIRC6, NBPF15, ENOSF1, PXK, CTTN, EIF2AK4, CCDC32, TMUB2, MEGF6, ECSIT, CALCRL, SLC25A36, DOCK7, GPR161, BPTF, DDAH1, FIP1L1, DNM1, PIKFYVE, PFKM, SRSF1, PREPL, COL13A1, FBXL4, TEP1, TMEM185A, ATP5F1C, ALG11, MTX1, ZNF846, MPI, MACF1, GOLGA3, ZNF185, PAK3, FNIP2, ZFYVE16, TMEM69, MID1, MAP4K4, TBC1D25, ACTN1, HIPK3, PTPRF, OSBPL9, TPM1, WARS1
Column: 18_2022_4497_MOESM3_ESM.xlsx-rMATS_sign0_05_SE-geneSymbol
Caption: Supplementary file3 (XLSX 2324 KB)

Genes (28): TARDBP, IPO4, WDR73, MAP3K12, ATRX, PRP4K, MUS81, RPL3, U2AF1L4, ING4, PPP1R12A, SCYL1, PIAS3, PHPT1, SOD2, POLG, NELFCD, TAB3, RSRP1, ARFRP1, OXA1L, TMEM41B, PPP1R35, GORASP1, PAXX, TPT1, BTBD3, ROBO3
Column: 18_2022_4497_MOESM3_ESM.xlsx-rMATS_sign0_05_RI-geneSymbol
Caption: Supplementary file3 (XLSX 2324 KB)

Genes (10): RHOC, SUGP2, SYNGAP1, RSRP1, MLX, BCLAF1, GORASP1, PICALM, SLC35H1, JOSD2
Column: 18_2022_4497_MOESM3_ESM.xlsx-rMATS_sign0_05_A3SS-geneSymbol
Caption: Supplementary file3 (XLSX 2324 KB)

Genes (17): KAT2A, TPM1, NEIL2, GAPVD1, BCL9, PIGA, BTAF1, NCOA3, MTX1, EFEMP1, EFEMP2, ING4, FAHD2A, ROBO3, FAAP100, SPEG, KCTD18
Column: 18_2022_4497_MOESM3_ESM.xlsx-rMATS_sign0_05_A5SS-geneSymbol; 18_2022_4497_MOESM3_ESM.xlsx-rMATS_sign0_05_A5SS-geneSymbol_1
Caption: Supplementary file3 (XLSX 2324 KB)

Genes (15): COL13A1, TSC1, SMIM29, MAPK10, MDM4, IL32, SLC14A1, SYTL2, SORBS1, SVIL, ACTN1, TPM1, SENP7, WIPF2, AAK1
Column: 18_2022_4497_MOESM3_ESM.xlsx-rMATS_sign0_05_MXE-geneSymbol
Caption: Supplementary file3 (XLSX 2324 KB)

Paper: PMC9343278
